Paper: PMC6468861
Gene lists read by software from the paper's tables and supplementary files (Rummagene). Names were converted to human gene symbols, whatever the organism studied; row order is not kept.

Column: ncrna-05-00027.nxml--Related_Gene
Caption: 0.78; CI 0.61–0.99, implying that the T allele of rs1042538 protects from breast cancer (**Table 2**)  miR-SNPs and Related Genes Involved in Breast Cancer RiskITGB4IQGAP1ESR1TGFBR1TGFB1MMP9
Genes (6): ESR1 IQGAP1 ITGB4 MMP9 TGFB1 TGFBR1
